Paper: PMC12848082
Source: Rummagene, which extracts columns of genes from supplementary tables. Genes are given as human symbols even where the study used another organism, and not in the table's order.

Column: 41598_2025_Article_33574.nxml-Table_1-Gene_Protein; 41598_2025_Article_33574.nxml-Table_2-Gene_Protein
Genes (10): FAM3D, GBP6, GPD1L, IGF1, IGFL3, IL36A, KIN, KLK6, MLN, NDC80

Column: 41598_2025_Article_33574.nxml-Table_4-epQTL
Genes (18): B3GNT5, BRAT1, COPS3, FAM241A, H2BC11, HSDL1, IREB2, MICAL1, MPHOSPH6, OSGIN1, PBX3, PTGFR, RHNO1, SERPING1, SLC5A11, TDRD9, ZKSCAN3, ZKSCAN4

Column: 41598_2025_33574_MOESM1_ESM.xlsx-eQTL-Unnamed_15; 41598_2025_33574_MOESM3_ESM.xlsx-MR-PRESSO_eQTL-Unnamed_1
Genes (309): ABO, ABRACL, ACKR2, ACRBP, ACTMAP, ADAM15, ADARB1, ADCY9, ADGRA3, AEN, AIMP2, AK9, AKAP19, AMT, ANGEL1, AP4E1, APEH, ARHGEF17, ARL16, ARL6IP5, B3GAT1, B3GNT5, B4GALNT4, B4GALT5, BAG6, BCL11A, BCL2L13, BIK, BIRC7, BLM, BOK, BRAT1, BTN3A2, C5, CACNA2D3, CALHM2, CAPN5, CAPZA2, CD33, CD40, CDC42EP1, CDH2, CDK5RAP2, CDKN2D, CEP19, CHCHD2, CHP1, CHST15, COLEC12, COPS3, COX19, CPVL, CRAT, CRIM1, CSTB, CXCR6, CYP2S1, DAGLA, DCAF12, DCTN5, DENND4B, DHRS9, DIP2B, DNAAF9, DNAJB12, DNAJC27, DOCK2, DPF2, DST, DTHD1, DTX2, DUS2, DUS3L, DYRK4, ECE1, EIF3CL, ELAPOR1, ENDOG, EPHB1, FAAH, FAM20C, FAM241A, FBXO32, FEZ2, FGD3, FUT8, GATAD2A, GBP1, GBP2, GFUS, GRAMD4, GRK3, GSK3B, H2BC11, H2BC12, H4C8, HBZ, HDAC4, HDDC2, HLA-B, HLA-DRB5, HNRNPH1, HPGD, HSDL1, HSPG2, ICAM3, ICE2, ICOS, IFI44, IFI6, IFRD1, IREB2, IRX3, ISOC1, ITGAX, ITPR1, ITPR3, ITPRIPL2, ITSN1, JMJD1C, KIR3DL1, KLC1, KLHL6, KLRC1, KLRD1, LAMTOR4, LARGE2, LDHC, LFNG, LGALS2, LGALS9B, LGMN, LIMA1, LMNB1, LSM14A, LYL1, LYSMD2, LYSMD4, M6PR, MAP3K20, MARCHF1, MARK4, ME3, MEGF9, METTL4, MICAL1, MICU2, MPHOSPH6, MPZL2, MRPL42, MTMR3, MTUS1, MUC1, MYC, MYO1F, N4BP1, NAMPT, NCOA3, NCSTN, NDST1, NFKBIA, NHERF1, NIBAN3, NICN1, NLRC4, NME8, NOMO3, NPC2, NPHP3, NPIPA1, NPIPB2, NPRL3, NT5DC3, ODAD3, ODF2L, OSBPL3, OSGIN1, PAAF1, PATL2, PBX3, PCCB, PELI1, PFN2, PGGHG, PHF19, PI16, PIM1, PIP4P2, PITPNA, PLB1, PLCL1, PLEK2, PLEKHO1, PMM2, POFUT3, PRDM5, PRDX5, PRKAG2, PRMT5, PSTPIP2, PTGFR, PTPA, PZP, RAB14, RAB31, RASA3, RBM23, RCHY1, RFWD3, RHNO1, RHOQ, RHPN2, RIN2, RINL, RIPOR1, RNASET2, RNF24, RORC, RPL17, RPP40, RPS6KA2, RTN1, RTN4, S1PR3, SAMD12, SCARB1, SCD, SCD5, SCYL1, SDR39U1, SELENBP1, SENP7, SEPTIN2, SERINC1, SERPING1, SF3A1, SH2B3, SHD, SLC22A4, SLC22A5, SLC24A4, SLC25A37, SLC25A39, SLC35A5, SLC38A6, SLC39A10, SLC5A11, SLC67A2, SLC6A12, SLC75A1, SLX4, SMG7, SMIM19, SNN, SNRNP25, SNX30, SORT1, SPNS1, SSH2, STAT1, STING1, STXBP2, SUCLG2, SULF2, SUPT4H1, TATDN2, TBC1D8, TBXAS1, TCF4, TDRD9, TFF3, TGFA, THBS1, THBS3, TM9SF4, TMEM158, TMEM268, TPD52, TTLL12, TUBGCP2, TXN, TYK2, UAP1L1, UBA7, UBE3B, URM1, USP3, USP39, VENTX, VIL1, VPS33B, VSIG10, VXN, WBP2, WDFY3, XRN2, ZKSCAN1, ZKSCAN3, ZKSCAN4, ZMIZ2, ZNF100, ZNF101, ZNF107, ZNF132, ZNF135, ZNF671, ZNF697, ZSCAN29, ZYX

Column: 41598_2025_33574_MOESM1_ESM.xlsx-pQTL-Unnamed_14; 41598_2025_33574_MOESM3_ESM.xlsx-MR-PRESSO_pQTL-Unnamed_1
Genes (30): AURKB, CAMK1D, CD8B, COA3, CTF1, DCUN1D5, DKK4, ECRG4, ERO1A, ETS2, FAM3D, GBP6, GPD1L, IGF1, IGFL3, IL33R, IL36A, KIN, KLK6, MLN, NDC80, NR1H2, PCDHB4, PIK3C2A, PLXNB2, QSOX2, RAD51D, SLAMF7, ST6GALNAC3, SULT1E1
